Paper: PMC11799237
Source: Rummagene, which extracts columns of genes from supplementary tables. Genes are given as human symbols even where the study used another organism, and not in the table's order.

Column: 41598_2025_Article_87442.nxml-Table_4-Symbol
Genes (31): ADAMTS14, ANK3, CA7, CDH19, CENPI, ESPN, FOXD3, GBX2, H2BC7, HAND1, HTR2B, INSM2, INSYN2B, KPLCE, LCE1B, MTUS1, NEK10, NHLH2, NKX1-2, NOTO, NPPC, OVOL1, PDE7B, RAET1L, REM1, RNASE7, SIGIRR, SLC14A1, SMCO3, SULT1C2, ZIC2

Column: 41598_2025_Article_87442.nxml-Table_5-Symbol
Genes (27): ADAMTS14, AGAP9, AHNAK2, BDKRB2, BNIP5, CCR1, CDH5, CLDN5, COL9A1, DNAH17, FJX1, GDF5, HSPA6, HTR2B, ITPRIPL2, KCNS2, KRT16, LUZP4, MYBPH, NPPC, PLAT, PRR9, PTPRT, RPL3L, SLC14A1, TM4SF18, TMPRSS9

Column: 41598_2025_Article_87442.nxml-Table_6-Unnamed_0
Genes (31): ABCA8, ADAMTS14, ANK3, BNIP5, CCR1, CD93, COL20A1, CSF2, FGF19, FOXA3, FOXJ1, FUT5, GBX2, GDF5, HOXD1, HTR2B, INSYN2B, KCNN4, MAFA, NPPC, PCDH8, PDGFRA, PPL, PRRX1, SLC14A1, SMCO3, TAC1, TBX21, TMPRSS9, TNFRSF9, VIL1
